Paper: PMC2721360
Gene lists read by software from the paper's tables and supplementary files (Rummagene). Names were converted to human gene symbols, whatever the organism studied; row order is not kept.

Column: BTT-2-329.nxml--Gene_symbol
Caption: of genes assayed by QPCR, expression trends were similar between QPCR and microarray data (**Table 4**)  Comparison of the expression trends between microarray and OPCR dataRatio HT-29/coxNPRNPLAMR1NFE2L2Ratio CaCo2/coxNRARACTSDUBE1LTHBSITGB4MAP1ARatio HCA-7/coxNAKT1MAPK8HIF1AIGFBP3FHL2Ratio coxP/coxNWIFSMAD4GSK3BTLE1MYC
Genes (47): FZD4, DVL2, GNAI1, ADM, ARIH1, YBX3, TFF3, MRPS30, GCHFR, PTPRC, ALDH1A3, MYC, IGSF3, PODXL, FCGR2B, CSF3R, UGT2B15, THBS1, RAB11B, PDK2, PML, SP110, PTHLH, IRF7, MED16, LRRC41, MXI1, IARS1, IL2RG, TAF15, DMTN, SLC19A1, AHSA1, MVD, JAG2, ZNF354A, PILRA, SCG5, TJP2, QPCT, NF1, KLK11, CXCL1, IL2RB, TSPAN12, NEURL1, H2AC8

Column: BTT-2-329.nxml--Fold-induction_ratio_coxP_vs_coxN_cells
Genes (18): UBA7, IGFBP3, SMAD4, PRNP, GSK3B, ITGB4, THBS1, MYC, TLE1, RPSA, RARA, FHL2, NFE2L2, CTSD, HIF1A, AKT1, MAPK8, MAP1A
